Paper: PMC11755227
Source: Rummagene, which extracts columns of genes from supplementary tables. Genes are given as human symbols even where the study used another organism, and not in the table's order.

Column: Supplementary_Data2.pdf-0-Target_mRNA
Genes (5): DRD1, DRD2, DRD3, DRD4, DRD5

Column: Supplementary_Data2.pdf-1-Gene
Genes (6): DRD1, DRD2, DRD3, DRD4, DRD5, GAPDH
